Paper: PMC13762374
Source: Rummagene, which extracts columns of genes from supplementary tables. Genes are given as human symbols even where the study used another organism, and not in the table's order.

Column: v1.xml-Table_3-Gene
Genes (5): C2, MT-CYB, MT-ND2, MT-ND4L, MT-ND5
